Gene lists read by software from the paper's tables and supplementary files (Rummagene). Names were converted to human gene symbols, whatever the organism studied; row order is not kept.

Genes (54): USP49, USP53, USP30, PAN2, CYLD, USP16, USP25, USP24, USP11, USP54, USP6, USP34, USP36, USP43, USP4, USP9Y, USP7, USP26, USP2, USP9X, USP42, USP21, USP14, USP45, USP1, USP31, USP40, USP15, USP3, USP33, USP47, USP17L2, USP27X, USP12, USP20, USP46, USP5, USP18, USP37, USP50, USP10, USP13, USP48, USP32, USP22, USP51, USP35, USP38, USP19, USP29, USP8, USP44, USP28, USP39
Column: oncotarget-07-34759.nxml--Gene_name
Caption: identify the differential expression pattern of 55 USPs and Cyld during adipocyte differentiation, insulin-treated 3T3-L**1**  A list of primers for DUB screeningUSP1ReverseUSP2USP3USP4USP5USP6USP7USP8USP9XUSP9YUSP10USP11USP12USP13USP14USP15USP16USP17USP18USP19USP20USP21USP22USP24USP25USP26USP27USP28USP29USP30USP31USP32USP33USP34USP35USP36USP37USP38USP39USP40USP41USP42USP43USP44USP45USP46USP47USP48USP49USP50USP51USP52USP53USP54USP55CYLD

Paper: PMC5085187
